Paper: PMC11883535
Gene lists read by software from the paper's tables and supplementary files (Rummagene). Names were converted to human gene symbols, whatever the organism studied; row order is not kept.

Column: cjc-43-03-207.nxml-表1-Gene
Genes (9): CCNB1, CCND3, FEN1, CCND1, GLUL, ATF4, CDC6, MCM4, POLE2
